Paper: PMC9612946 (part 10 of 11)
Gene lists read by software from the paper's tables and supplementary files (Rummagene). Names were converted to human gene symbols, whatever the organism studied; row order is not kept.

Column: Table_4.XLSX-Glial_cell_type_specific-Unnamed_173
Caption: 2011; Werling et al., 2016. The genes in these gene sets are summarized in **Supplementary Table 4**  Click here for additional data file
Genes (8): SLC12A9, TMSB4X, SMPDL3A, HS3ST1, LCORL, LGMN, TIAM1, LMTK1

Column: Table_4.XLSX-Glial_cell_type_specific-Unnamed_174
Caption: 2011; Werling et al., 2016. The genes in these gene sets are summarized in **Supplementary Table 4**  Click here for additional data file
Genes (9): CNGB1, LPXN, HSD17B10, OPCML, VIT, SLC13A3, MRC1, SH3D19, FGFR2

Column: Table_4.XLSX-Glial_cell_type_specific-Unnamed_175
Caption: 2011; Werling et al., 2016. The genes in these gene sets are summarized in **Supplementary Table 4**  Click here for additional data file
Genes (8): BMP2K, HSD17B12, SUSD5, SLC18B1, LHX2, MYL3, CD86, IRAG2

Column: Table_4.XLSX-Glial_cell_type_specific-Unnamed_176
Caption: 2011; Werling et al., 2016. The genes in these gene sets are summarized in **Supplementary Table 4**  Click here for additional data file
Genes (9): LRP6, HSD17B7, SLC1A4, RGS10, PRKCA, SARDH, DST, PTPN1, E2F8

Column: Table_4.XLSX-Glial_cell_type_specific-Unnamed_177
Caption: 2011; Werling et al., 2016. The genes in these gene sets are summarized in **Supplementary Table 4**  Click here for additional data file
Genes (9): SSH2, CACNB4, ZFP36L2, TRPM3, CILK1, SLC8A1, CAPN5, LST1, SLC25A20

Column: Table_4.XLSX-Glial_cell_type_specific-Unnamed_178
Caption: 2011; Werling et al., 2016. The genes in these gene sets are summarized in **Supplementary Table 4**  Click here for additional data file
Genes (9): PGAP2, SLC25A33, CDC42EP2, LY86, FAM177B, IL12RB1, APBB2, GPC6, SERPINE2

Column: Table_4.XLSX-Glial_cell_type_specific-Unnamed_179
Caption: 2011; Werling et al., 2016. The genes in these gene sets are summarized in **Supplementary Table 4**  Click here for additional data file
Genes (9): LY96, IL1RAP, INTU, ENTPD1, BMP6, TPH2, FNBP1, PABIR2, SLC26A6

Column: Table_4.XLSX-Glial_cell_type_specific-Unnamed_180
Caption: 2011; Werling et al., 2016. The genes in these gene sets are summarized in **Supplementary Table 4**  Click here for additional data file
Genes (7): FGFR1, SLC27A1, OTC, LYL1, MED12L, IL23A, TGFBR1

Column: Table_4.XLSX-Glial_cell_type_specific-Unnamed_181
Caption: 2011; Werling et al., 2016. The genes in these gene sets are summarized in **Supplementary Table 4**  Click here for additional data file
Genes (9): MKLN1, ZSWIM6, TES, NCAN, HACL2, SLC30A10, SHROOM4, LYVE1, JAK3

Column: Table_4.XLSX-Glial_cell_type_specific-Unnamed_182
Caption: 2011; Werling et al., 2016. The genes in these gene sets are summarized in **Supplementary Table 4**  Click here for additional data file
Genes (9): FOS, UPP1, PDGFRA, SLC36A2, BCL2, ITGAD, MYO1E, LYZ, CSGALNACT1

Column: Table_4.XLSX-Glial_cell_type_specific-Unnamed_183
Caption: 2011; Werling et al., 2016. The genes in these gene sets are summarized in **Supplementary Table 4**  Click here for additional data file
Genes (9): DENND2B, AMER2, CAMK1D, SLC46A1, JOSD2, MAF, DGKG, KLK6, GPLD1

Column: Table_4.XLSX-Glial_cell_type_specific-Unnamed_184
Caption: 2011; Werling et al., 2016. The genes in these gene sets are summarized in **Supplementary Table 4**  Click here for additional data file
Genes (9): SPP1, LMTK1, MAML1, KCNN2, SLC6A11, WDR73, ATP2C1, KAT2B, ADCY2

Column: Table_4.XLSX-Glial_cell_type_specific-Unnamed_185
Caption: 2011; Werling et al., 2016. The genes in these gene sets are summarized in **Supplementary Table 4**  Click here for additional data file
Genes (8): MAN1C1, KCNA1, RNF182, EVL, PDZRN3, SLC7A11, PRKCZ, RGS16

Column: Table_4.XLSX-Glial_cell_type_specific-Unnamed_186
Caption: 2011; Werling et al., 2016. The genes in these gene sets are summarized in **Supplementary Table 4**  Click here for additional data file
Genes (8): MAPKAPK2, ITGAV, SLITRK2, ITGA7, RNF130, QKI, MATN4, KCTD13

Column: Table_4.XLSX-Glial_cell_type_specific-Unnamed_187
Caption: 2011; Werling et al., 2016. The genes in these gene sets are summarized in **Supplementary Table 4**  Click here for additional data file
Genes (9): KANK1, KIF13A, SNTA1, RAB33A, MBOAT7, MARCKS, KCNK1, KIF13B, PDE3B

Column: Table_4.XLSX-Glial_cell_type_specific-Unnamed_188
Caption: 2011; Werling et al., 2016. The genes in these gene sets are summarized in **Supplementary Table 4**  Click here for additional data file
Genes (7): SPIRE1, ZDHHC20, OLFM2, EFEMP1, PTPRE, MASP2, KIF13B

Column: Table_4.XLSX-Glial_cell_type_specific-Unnamed_189
Caption: 2011; Werling et al., 2016. The genes in these gene sets are summarized in **Supplementary Table 4**  Click here for additional data file
Genes (9): MFAP3L, KIF19, DNAH7, SPRY2, GRPEL1, RIMS2, AGAP1, MBNL1, SPIDR

Column: Table_4.XLSX-Glial_cell_type_specific-Unnamed_190
Caption: 2011; Werling et al., 2016. The genes in these gene sets are summarized in **Supplementary Table 4**  Click here for additional data file
Genes (8): MCFD2, VAMP5, CCDC88A, DMRTA2, NAV2, KLHL2, ANK3, SPRY4

Column: Table_4.XLSX-Glial_cell_type_specific-Unnamed_191
Caption: 2011; Werling et al., 2016. The genes in these gene sets are summarized in **Supplementary Table 4**  Click here for additional data file
Genes (8): ARHGAP5, CD44, SRC, MAF, MFSD1, KLK6, MLLT11, ZDHHC14

Column: Table_4.XLSX-Glial_cell_type_specific-Unnamed_192
Caption: 2011; Werling et al., 2016. The genes in these gene sets are summarized in **Supplementary Table 4**  Click here for additional data file
Genes (9): ARMH4, KIF6, STARD6, MILR1, KCTD14, FMN1, PRKD1, KNDC1, ACKR5

Column: Table_4.XLSX-Glial_cell_type_specific-Unnamed_193
Caption: 2011; Werling et al., 2016. The genes in these gene sets are summarized in **Supplementary Table 4**  Click here for additional data file
Genes (8): NUPR1, B2M, SYCP2, KRCC1, PDE8A, ITGB3, MKI67, SLC39A11

Column: Table_4.XLSX-Glial_cell_type_specific-Unnamed_194
Caption: 2011; Werling et al., 2016. The genes in these gene sets are summarized in **Supplementary Table 4**  Click here for additional data file
Genes (8): SRCIN1, GLUL, CH25H, TFCP2L1, MKNK1, PUS7, FTL, LCORL

Column: Table_4.XLSX-Glial_cell_type_specific-Unnamed_195
Caption: 2011; Werling et al., 2016. The genes in these gene sets are summarized in **Supplementary Table 4**  Click here for additional data file
Genes (9): TNS3, THBS4, FNBP1, NCOA7, SRC, LGI3, ACAA2, IMMP2L, MLXIPL

Column: Table_4.XLSX-Glial_cell_type_specific-Unnamed_196
Caption: 2011; Werling et al., 2016. The genes in these gene sets are summarized in **Supplementary Table 4**  Click here for additional data file
Genes (9): KHDRBS3, NFIB, MOCOS, NOD1, LIMCH1, ALK, GNAI1, TM7SF2, SORCS2

Column: Table_4.XLSX-Glial_cell_type_specific-Unnamed_197
Caption: 2011; Werling et al., 2016. The genes in these gene sets are summarized in **Supplementary Table 4**  Click here for additional data file
Genes (8): SLC2A10, LMF1, ESRRG, MPEG1, PSTPIP2, CELF2, MOB3B, TMEM129

Column: Table_4.XLSX-Glial_cell_type_specific-Unnamed_198
Caption: 2011; Werling et al., 2016. The genes in these gene sets are summarized in **Supplementary Table 4**  Click here for additional data file
Genes (9): LSM5, PPP1R12B, CLIC4, SDK1, TLCD5, MPP1, TST, CLTCL1, LPP

Column: Table_4.XLSX-Glial_cell_type_specific-Unnamed_199
Caption: 2011; Werling et al., 2016. The genes in these gene sets are summarized in **Supplementary Table 4**  Click here for additional data file
Genes (6): KMT5A, OPLAH, APLP1, TMEM218, LSS, MS4A6E

Column: Table_4.XLSX-Glial_cell_type_specific-Unnamed_200
Caption: 2011; Werling et al., 2016. The genes in these gene sets are summarized in **Supplementary Table 4**  Click here for additional data file
Genes (8): PTPN2, TMOD2, NFASC, FRMPD1, ITSN1, MS4A7, LZTS2, TMIE

Column: Table_4.XLSX-Glial_cell_type_specific-Unnamed_201
Caption: 2011; Werling et al., 2016. The genes in these gene sets are summarized in **Supplementary Table 4**  Click here for additional data file
Genes (8): EFNA5, CCL4, OLIG2, PPIL6, MAG, TPRKB, MSR1, PPP1R16B

Column: Table_4.XLSX-Glial_cell_type_specific-Unnamed_202
Caption: 2011; Werling et al., 2016. The genes in these gene sets are summarized in **Supplementary Table 4**  Click here for additional data file
Genes (8): ENPP4, GPC4, MAL, ARHGEF12, MTR, TRPS1, UPK1A, PHLDB1

Column: Table_4.XLSX-Glial_cell_type_specific-Unnamed_203
Caption: 2011; Werling et al., 2016. The genes in these gene sets are summarized in **Supplementary Table 4**  Click here for additional data file
Genes (7): TMCC2, GRM3, MYO1F, NHERF1, EYA1, TTYH1, MAP6D1

Column: Table_4.XLSX-Glial_cell_type_specific-Unnamed_204
Caption: 2011; Werling et al., 2016. The genes in these gene sets are summarized in **Supplementary Table 4**  Click here for additional data file
Genes (5): MAP7, GCH1, NAGPA, DDR2, SLC22A5

Column: Table_4.XLSX-Glial_cell_type_specific-Unnamed_205
Caption: 2011; Werling et al., 2016. The genes in these gene sets are summarized in **Supplementary Table 4**  Click here for additional data file
Genes (7): MAPK3, CAMK2G, CD82, ITGA6, NCF1, UBIAD1, TSPAN5

Column: Table_4.XLSX-Glial_cell_type_specific-Unnamed_206
Caption: 2011; Werling et al., 2016. The genes in these gene sets are summarized in **Supplementary Table 4**  Click here for additional data file
Genes (6): SLAIN1, PTPRZ1, SGK1, LRRC41, UGP2, NCF2

Column: Table_4.XLSX-Glial_cell_type_specific-Unnamed_207
Caption: 2011; Werling et al., 2016. The genes in these gene sets are summarized in **Supplementary Table 4**  Click here for additional data file
Genes (7): NCF4, MBP, SH3BP4, USP43, SKIL, SUN2, GLUD2

Column: Table_4.XLSX-Glial_cell_type_specific-Unnamed_208
Caption: 2011; Werling et al., 2016. The genes in these gene sets are summarized in **Supplementary Table 4**  Click here for additional data file
Genes (7): GABRB1, NCKAP5, USP51, IGFBP2, NCKAP1L, MICALL1, PLEKHA1

Column: Table_4.XLSX-Glial_cell_type_specific-Unnamed_209
Caption: 2011; Werling et al., 2016. The genes in these gene sets are summarized in **Supplementary Table 4**  Click here for additional data file
Genes (7): UTP14C, CD163L1, TPD52, MOBP, NCOA3, GAB2, NPL

Column: Table_4.XLSX-Glial_cell_type_specific-Unnamed_210
Caption: 2011; Werling et al., 2016. The genes in these gene sets are summarized in **Supplementary Table 4**  Click here for additional data file
Genes (7): SORT1, NDST2, PPP1R8, TMEM123, WASF3, SEMA4B, MOG

Column: Table_4.XLSX-Glial_cell_type_specific-Unnamed_211
Caption: 2011; Werling et al., 2016. The genes in these gene sets are summarized in **Supplementary Table 4**  Click here for additional data file
Genes (7): LIPA, NFAM1, MON2, LPP, SFPQ, XPR1, POLR3E

Column: Table_4.XLSX-Glial_cell_type_specific-Unnamed_212
Caption: 2011; Werling et al., 2016. The genes in these gene sets are summarized in **Supplementary Table 4**  Click here for additional data file
Genes (7): ZDHHC18, TULP4, ADH1A, FGFR2, SLCO1C1, NFATC2, MPC1

Column: Table_4.XLSX-Glial_cell_type_specific-Unnamed_213
Caption: 2011; Werling et al., 2016. The genes in these gene sets are summarized in **Supplementary Table 4**  Click here for additional data file
Genes (7): CFH, RETREG1, PALS1, ZNF219, MDFIC, AGPAT4, NFKBID

Column: Table_4.XLSX-Glial_cell_type_specific-Unnamed_214
Caption: 2011; Werling et al., 2016. The genes in these gene sets are summarized in **Supplementary Table 4**  Click here for additional data file
Genes (6): NFXL1, PTGS2, ZNF687, GULP1, MPST, SHC4

Column: Table_4.XLSX-Glial_cell_type_specific-Unnamed_215
Caption: 2011; Werling et al., 2016. The genes in these gene sets are summarized in **Supplementary Table 4**  Click here for additional data file
Genes (7): ZMPSTE24, FGD6, RICTOR, NHLRC3, MTM1, ZIC3, NT5DC1

Column: Table_4.XLSX-Glial_cell_type_specific-Unnamed_216
Caption: 2011; Werling et al., 2016. The genes in these gene sets are summarized in **Supplementary Table 4**  Click here for additional data file
Genes (6): ZNRF3, GSTO1, NINJ1, MTMR10, DDO, RNF13

Column: Table_4.XLSX-Glial_cell_type_specific-Unnamed_217
Caption: 2011; Werling et al., 2016. The genes in these gene sets are summarized in **Supplementary Table 4**  Click here for additional data file
Genes (6): TM7SF3, CHN2, NID2, PAQR8, MVK, NLRP3

Column: Table_4.XLSX-Glial_cell_type_specific-Unnamed_218
Caption: 2011; Werling et al., 2016. The genes in these gene sets are summarized in **Supplementary Table 4**  Click here for additional data file
Genes (6): NNT, BACE1, WSB1, MYRF, FKBP4, TGFB2

Column: Table_4.XLSX-Glial_cell_type_specific-Unnamed_219
Caption: 2011; Werling et al., 2016. The genes in these gene sets are summarized in **Supplementary Table 4**  Click here for additional data file
Genes (6): BCL2, MTUS1, CD4, NACAD, TMEM108, NPL

Column: Table_4.XLSX-Glial_cell_type_specific-Unnamed_220
Caption: 2011; Werling et al., 2016. The genes in these gene sets are summarized in **Supplementary Table 4**  Click here for additional data file
Genes (6): ELL2, VEGFA, NEK3, RDH5, CTSK, NRROS

Column: Table_4.XLSX-Glial_cell_type_specific-Unnamed_221
Caption: 2011; Werling et al., 2016. The genes in these gene sets are summarized in **Supplementary Table 4**  Click here for additional data file
Genes (6): NUAK2, PRDX6, CALD1, ADIPOR2, ENDOD1, NFASC

Column: Table_4.XLSX-Glial_cell_type_specific-Unnamed_222
Caption: 2011; Werling et al., 2016. The genes in these gene sets are summarized in **Supplementary Table 4**  Click here for additional data file
Genes (6): ORAI1, PDE4B, NFE2L3, RTN4, PPM1H, FILIP1L

Column: Table_4.XLSX-Glial_cell_type_specific-Unnamed_223
Caption: 2011; Werling et al., 2016. The genes in these gene sets are summarized in **Supplementary Table 4**  Click here for additional data file
Genes (6): AKT2, OSBPL11, BUB1, DUSP9, ACER3, NINJ2

Column: Table_4.XLSX-Glial_cell_type_specific-Unnamed_224
Caption: 2011; Werling et al., 2016. The genes in these gene sets are summarized in **Supplementary Table 4**  Click here for additional data file
Genes (6): C1QB, BRD4, PDE1A, NIPA1, P2RX4, WNT7A

Column: Table_4.XLSX-Glial_cell_type_specific-Unnamed_225
Caption: 2011; Werling et al., 2016. The genes in these gene sets are summarized in **Supplementary Table 4**  Click here for additional data file
Genes (5): NIPAL4, RHOB, P2RX7, SUCLG2, NCAM2

Column: Table_4.XLSX-Glial_cell_type_specific-Unnamed_226
Caption: 2011; Werling et al., 2016. The genes in these gene sets are summarized in **Supplementary Table 4**  Click here for additional data file
Genes (6): P2RY12, NIPSNAP3A, ABCA1, PLCL1, THBS4, ZBTB20

Column: Table_4.XLSX-Glial_cell_type_specific-Unnamed_227
Caption: 2011; Werling et al., 2016. The genes in these gene sets are summarized in **Supplementary Table 4**  Click here for additional data file
Genes (6): P2RY13, GPRC5B, NKAIN1, MVK, CDR2, EYA4

Column: Table_4.XLSX-Glial_cell_type_specific-Unnamed_228
Caption: 2011; Werling et al., 2016. The genes in these gene sets are summarized in **Supplementary Table 4**  Click here for additional data file
Genes (6): UGT2B17, FAR1, NKX6-2, P2RY6, PHKA1, DMRTA1

Column: Table_4.XLSX-Glial_cell_type_specific-Unnamed_229
Caption: 2011; Werling et al., 2016. The genes in these gene sets are summarized in **Supplementary Table 4**  Click here for additional data file
Genes (6): ERF, EDNRB, NCAM2, EFS, NMRAL1, PACSIN2

Column: Table_4.XLSX-Glial_cell_type_specific-Unnamed_230
Caption: 2011; Werling et al., 2016. The genes in these gene sets are summarized in **Supplementary Table 4**  Click here for additional data file
Genes (6): NUDT4, CCND2, PAOX, SMAD1, APOD, NPSR1

Column: Table_4.XLSX-Glial_cell_type_specific-Unnamed_231
Caption: 2011; Werling et al., 2016. The genes in these gene sets are summarized in **Supplementary Table 4**  Click here for additional data file
Genes (6): PARVG, GAB1, A2M, DIP2C, NRBP2, RAB5A

Column: Table_4.XLSX-Glial_cell_type_specific-Unnamed_232
Caption: 2011; Werling et al., 2016. The genes in these gene sets are summarized in **Supplementary Table 4**  Click here for additional data file
Genes (6): PDE3B, ENOX1, FLT3LG, NT5E, DYNLL2, CELSR1

Column: Table_4.XLSX-Glial_cell_type_specific-Unnamed_233
Caption: 2011; Werling et al., 2016. The genes in these gene sets are summarized in **Supplementary Table 4**  Click here for additional data file
Genes (6): DDIT4L, ANKS1B, WWTR1, PF4V1, NUDT1, HECW2

Column: Table_4.XLSX-Glial_cell_type_specific-Unnamed_234
Caption: 2011; Werling et al., 2016. The genes in these gene sets are summarized in **Supplementary Table 4**  Click here for additional data file
Genes (6): PIK3CD, C1QC, PTGER4, OLIG1, GRID1, WEE1

Column: Table_4.XLSX-Glial_cell_type_specific-Unnamed_235
Caption: 2011; Werling et al., 2016. The genes in these gene sets are summarized in **Supplementary Table 4**  Click here for additional data file
Genes (6): RNF180, OSBPL1A, OMG, STARD5, PIK3CG, COL9A3

Column: Table_4.XLSX-Glial_cell_type_specific-Unnamed_236
Caption: 2011; Werling et al., 2016. The genes in these gene sets are summarized in **Supplementary Table 4**  Click here for additional data file
Genes (5): ITGB4, OPALIN, PIK3R5, IL17RD, EML1

Column: Table_4.XLSX-Glial_cell_type_specific-Unnamed_237
Caption: 2011; Werling et al., 2016. The genes in these gene sets are summarized in **Supplementary Table 4**  Click here for additional data file
Genes (6): IGFBP5, DOCK5, OTUD7B, PKN1, DSCAML1, GLRX3

Column: Table_4.XLSX-Glial_cell_type_specific-Unnamed_238
Caption: 2011; Werling et al., 2016. The genes in these gene sets are summarized in **Supplementary Table 4**  Click here for additional data file
Genes (6): SP100, PLA2G15, KIRREL3, FRMD5, CAVIN3, P4HB

Column: Table_4.XLSX-Glial_cell_type_specific-Unnamed_239
Caption: 2011; Werling et al., 2016. The genes in these gene sets are summarized in **Supplementary Table 4**  Click here for additional data file
Genes (6): PLAGL2, ARF6, ST6GALNAC3, PACS2, PACRG, SEMA4D

Column: Table_4.XLSX-Glial_cell_type_specific-Unnamed_240
Caption: 2011; Werling et al., 2016. The genes in these gene sets are summarized in **Supplementary Table 4**  Click here for additional data file
Genes (6): PAPSS1, CYP2J2, ATP10B, SFT2D3, PLAU, INHBA

Column: Table_4.XLSX-Glial_cell_type_specific-Unnamed_241
Caption: 2011; Werling et al., 2016. The genes in these gene sets are summarized in **Supplementary Table 4**  Click here for additional data file
Genes (6): MPZL1, APPL2, NEO1, PLCG2, PARD3, IHH

Column: Table_4.XLSX-Glial_cell_type_specific-Unnamed_242
Caption: 2011; Werling et al., 2016. The genes in these gene sets are summarized in **Supplementary Table 4**  Click here for additional data file
Genes (6): AUTS2, NRM, PLD4, PCBP4, GAS1, CTSW

Column: Table_4.XLSX-Glial_cell_type_specific-Unnamed_243
Caption: 2011; Werling et al., 2016. The genes in these gene sets are summarized in **Supplementary Table 4**  Click here for additional data file
Genes (6): PLEK, SOX8, PCDH9, ALCAM, ATN1, ANGPTL4

Column: Table_4.XLSX-Glial_cell_type_specific-Unnamed_244
Caption: 2011; Werling et al., 2016. The genes in these gene sets are summarized in **Supplementary Table 4**  Click here for additional data file
Genes (6): SLC1A1, PYGM, BIN1, PCYT2, PNRC1, CD163

Column: Table_4.XLSX-Glial_cell_type_specific-Unnamed_245
Caption: 2011; Werling et al., 2016. The genes in these gene sets are summarized in **Supplementary Table 4**  Click here for additional data file
Genes (5): POLA1, LIMA1, LHB, OLFML1, PDE4B

Column: Table_4.XLSX-Glial_cell_type_specific-Unnamed_246
Caption: 2011; Werling et al., 2016. The genes in these gene sets are summarized in **Supplementary Table 4**  Click here for additional data file
Genes (6): PPCDC, SREBF1, CCDC89, MAP3K8, PDLIM2, DOCK9

Column: Table_4.XLSX-Glial_cell_type_specific-Unnamed_247
Caption: 2011; Werling et al., 2016. The genes in these gene sets are summarized in **Supplementary Table 4**  Click here for additional data file
Genes (6): COL4A5, QPCT, PHLDA1, FRAT1, UBE2E2, PTAFR

Column: Table_4.XLSX-Glial_cell_type_specific-Unnamed_248
Caption: 2011; Werling et al., 2016. The genes in these gene sets are summarized in **Supplementary Table 4**  Click here for additional data file
Genes (6): BCAS3, GPC5, GPX3, KLHL2, PTPN18, PEX2

Column: Table_4.XLSX-Glial_cell_type_specific-Unnamed_249
Caption: 2011; Werling et al., 2016. The genes in these gene sets are summarized in **Supplementary Table 4**  Click here for additional data file
Genes (5): CITED1, HEPACAM, PTPN6, PFKFB3, ELOVL6

Column: Table_4.XLSX-Glial_cell_type_specific-Unnamed_250
Caption: 2011; Werling et al., 2016. The genes in these gene sets are summarized in **Supplementary Table 4**  Click here for additional data file
Genes (6): CHST8, NUF2, IFNA21, NALCN, PHC1, PXN

Column: Table_4.XLSX-Glial_cell_type_specific-Unnamed_251
Caption: 2011; Werling et al., 2016. The genes in these gene sets are summarized in **Supplementary Table 4**  Click here for additional data file
Genes (6): PLK3, PTMA, PHLDA3, PRPF6, NQO1, PYCARD

Column: Table_4.XLSX-Glial_cell_type_specific-Unnamed_252
Caption: 2011; Werling et al., 2016. The genes in these gene sets are summarized in **Supplementary Table 4**  Click here for additional data file
Genes (6): SPOCK1, CLDND1, PHLPP1, TPM2, PYROXD2, HEY2

Column: Table_4.XLSX-Glial_cell_type_specific-Unnamed_253
Caption: 2011; Werling et al., 2016. The genes in these gene sets are summarized in **Supplementary Table 4**  Click here for additional data file
Genes (6): PALLD, S1PR1, PIGA, RAB32, FBXL7, PCDH7

Column: Table_4.XLSX-Glial_cell_type_specific-Unnamed_254
Caption: 2011; Werling et al., 2016. The genes in these gene sets are summarized in **Supplementary Table 4**  Click here for additional data file
Genes (6): BMPR1A, IL33, POFUT3, CACNA2D1, PIGZ, RAB39A

Column: Table_4.XLSX-Glial_cell_type_specific-Unnamed_255
Caption: 2011; Werling et al., 2016. The genes in these gene sets are summarized in **Supplementary Table 4**  Click here for additional data file
Genes (5): KRT15, PIK3C2B, IRAK2, NMRAL1, RAB3IL1

Column: Table_4.XLSX-Glial_cell_type_specific-Unnamed_256
Caption: 2011; Werling et al., 2016. The genes in these gene sets are summarized in **Supplementary Table 4**  Click here for additional data file
Genes (6): SPAG5, PKD2L1, IL7R, FTH1, RAB43, TSPAN17

Column: Table_4.XLSX-Glial_cell_type_specific-Unnamed_257
Caption: 2011; Werling et al., 2016. The genes in these gene sets are summarized in **Supplementary Table 4**  Click here for additional data file
Genes (5): PTPRS, MTMR11, RSF1, PLCL1, RAB8B

Column: Table_4.XLSX-Glial_cell_type_specific-Unnamed_258
Caption: 2011; Werling et al., 2016. The genes in these gene sets are summarized in **Supplementary Table 4**  Click here for additional data file
Genes (5): PLEKHA1, RAC2, MT3, EEIG1, SMAD7

Column: Table_4.XLSX-Glial_cell_type_specific-Unnamed_259
Caption: 2011; Werling et al., 2016. The genes in these gene sets are summarized in **Supplementary Table 4**  Click here for additional data file
Genes (5): PLEKHF1, ID2, FSTL3, TMEM117, RAD51AP1

Column: Table_4.XLSX-Glial_cell_type_specific-Unnamed_260
Caption: 2011; Werling et al., 2016. The genes in these gene sets are summarized in **Supplementary Table 4**  Click here for additional data file
Genes (5): TFAP2C, PLEKHH1, STXBP6, RBPJ, SRGAP3

Column: Table_4.XLSX-Glial_cell_type_specific-Unnamed_261
Caption: 2011; Werling et al., 2016. The genes in these gene sets are summarized in **Supplementary Table 4**  Click here for additional data file
Genes (5): PLLP, NFE2L3, COMMD4, ATP13A4, RCAN1

Column: Table_4.XLSX-Glial_cell_type_specific-Unnamed_262
Caption: 2011; Werling et al., 2016. The genes in these gene sets are summarized in **Supplementary Table 4**  Click here for additional data file
Genes (5): RNASE2, PAQR7, REL, PLP1, CARHSP1

Column: Table_4.XLSX-Glial_cell_type_specific-Unnamed_263
Caption: 2011; Werling et al., 2016. The genes in these gene sets are summarized in **Supplementary Table 4**  Click here for additional data file
Genes (5): RENBP, SLC36A2, ENO3, SLC6A8, PMVK

Column: Table_4.XLSX-Glial_cell_type_specific-Unnamed_264
Caption: 2011; Werling et al., 2016. The genes in these gene sets are summarized in **Supplementary Table 4**  Click here for additional data file
Genes (5): POLR3E, FAM53B, RGS2, MMP7, HES1

Column: Table_4.XLSX-Glial_cell_type_specific-Unnamed_265
Caption: 2011; Werling et al., 2016. The genes in these gene sets are summarized in **Supplementary Table 4**  Click here for additional data file
Genes (5): RHOH, NRTN, POP4, ANKRD28, PXMP2

Column: Table_4.XLSX-Glial_cell_type_specific-Unnamed_266
Caption: 2011; Werling et al., 2016. The genes in these gene sets are summarized in **Supplementary Table 4**  Click here for additional data file
Genes (5): PLPP2, DDR1, RILPL2, ELF5, ASMTL

Column: Table_4.XLSX-Glial_cell_type_specific-Unnamed_267
Caption: 2011; Werling et al., 2016. The genes in these gene sets are summarized in **Supplementary Table 4**  Click here for additional data file
Genes (5): RNASEL, PLEKHB1, PPP1R16B, CDC42EP4, TTLL1

Column: Table_4.XLSX-Glial_cell_type_specific-Unnamed_268
Caption: 2011; Werling et al., 2016. The genes in these gene sets are summarized in **Supplementary Table 4**  Click here for additional data file
Genes (5): CRIM1, PRIM2, VAV3, RNF19B, SNX15

Column: Table_4.XLSX-Glial_cell_type_specific-Unnamed_269
Caption: 2011; Werling et al., 2016. The genes in these gene sets are summarized in **Supplementary Table 4**  Click here for additional data file
Genes (5): SOX11, RP2, PRIMA1, LAMB2, GNA13

Column: Table_4.XLSX-Glial_cell_type_specific-Unnamed_270
Caption: 2011; Werling et al., 2016. The genes in these gene sets are summarized in **Supplementary Table 4**  Click here for additional data file
Genes (5): RPL35A, ANKRD13A, PROCR, PROB1, BMPER

Column: Table_4.XLSX-Glial_cell_type_specific-Unnamed_271
Caption: 2011; Werling et al., 2016. The genes in these gene sets are summarized in **Supplementary Table 4**  Click here for additional data file
Genes (5): TMEM98, LGR4, RRP1B, PTCH1, DLX2

Column: Table_4.XLSX-Glial_cell_type_specific-Unnamed_272
Caption: 2011; Werling et al., 2016. The genes in these gene sets are summarized in **Supplementary Table 4**  Click here for additional data file
Genes (5): SASH3, PTGDS, TRO, PADI2, PNPLA7

Column: Table_4.XLSX-Glial_cell_type_specific-Unnamed_273
Caption: 2011; Werling et al., 2016. The genes in these gene sets are summarized in **Supplementary Table 4**  Click here for additional data file
Genes (5): FZD1, TRAM2, SCEL, PTPDC1, MAN1C1

Column: Table_4.XLSX-Glial_cell_type_specific-Unnamed_274
Caption: 2011; Werling et al., 2016. The genes in these gene sets are summarized in **Supplementary Table 4**  Click here for additional data file
Genes (5): ARRDC3, CTNNAL1, PTPRD, SCPEP1, PHF20

Column: Table_4.XLSX-Glial_cell_type_specific-Unnamed_275
Caption: 2011; Werling et al., 2016. The genes in these gene sets are summarized in **Supplementary Table 4**  Click here for additional data file
Genes (5): FGL2, SELPLG, TIMP3, ABTB2, PXMP4

Column: Table_4.XLSX-Glial_cell_type_specific-Unnamed_276
Caption: 2011; Werling et al., 2016. The genes in these gene sets are summarized in **Supplementary Table 4**  Click here for additional data file
Genes (5): SERPINB8, QDPR, PCYT2, ALG3, RFTN2

Column: Table_4.XLSX-Glial_cell_type_specific-Unnamed_277
Caption: 2011; Werling et al., 2016. The genes in these gene sets are summarized in **Supplementary Table 4**  Click here for additional data file
Genes (5): SGPL1, CCND1, NOTCH3, STX2, RAB33A

Column: Table_4.XLSX-Glial_cell_type_specific-Unnamed_278
Caption: 2011; Werling et al., 2016. The genes in these gene sets are summarized in **Supplementary Table 4**  Click here for additional data file
Genes (5): TLE1, ID1, VCAN, SGSH, RAB33B

Column: Table_4.XLSX-Glial_cell_type_specific-Unnamed_279
Caption: 2011; Werling et al., 2016. The genes in these gene sets are summarized in **Supplementary Table 4**  Click here for additional data file
Genes (5): MEGF10, RAB37, STK39, BID, SH2B2
